Paper: PMC12067889
Source: Rummagene, which extracts columns of genes from supplementary tables. Genes are given as human symbols even where the study used another organism, and not in the table's order.

Column: main.nxml-Table_2-Gene; main.nxml-Table_3-Gene
Genes (6): ATM, BCOR, EZH2, JAK3, STAT5B, STAT6

Column: BNEO_NEO-2024-000480-mmc1.pdf-2-EZH2
Genes (14): IL2RG, JAK1, JAK2, JAK3, STAT1, STAT2, STAT3, STAT4, STAT5A, STAT5B, STAT6, TET2, TP53, TYK2
